Gene lists read by software from the paper's tables and supplementary files (Rummagene). Names were converted to human gene symbols, whatever the organism studied; row order is not kept.

Genes (139): LGALS8, GFOD1, UGGT2, HAPLN2, PIGZ, UGP2, CHST7, ALG13, FUT1, LMAN2, GXYLT1, SPOCK2, GALNT12, PIGS, POGLUT1, GNPDA1, B4GALT5, OGG1, GYS1, GLT8D2, PGD, MPG, DPM3, LARGE1, NAGA, OSGEP, POMGNT1, GALNT14, GFOD2, PGM1, AGL, SLC2A14, UAP1L1, POFUT4, MANBAL, GALE, MGAT3, B3GLCT, MANBA, ST3GAL2, PIGB, B4GAT1, SLC37A1, B4GALT3, B3GNT2, QTMAN, EDEM1, B3GALNT1, LGALS1, SLC2A11, PIGL, HAPLN1, ALG9, GLB1L2, MAN2C1, PIGC, SLC2A6, HAPLN3, MANEA, ST3GAL6, FUT8, UGGT1, G6PD, HSPG2, MRC2, SLC2A3, PIGP, B3GNT5, MOGS, GMEB1, ST3GAL4, HYAL2, GANAB, MIF, IDNK, GNPNAT1, SLC37A4, AGA, C1GALT1C1, B3GALT4, GNPTAB, UGT3A2, EXT2, B4GALNT1, TGDS, GLA, MAN1A2, GLT8D1, NAGPA, SLC2A8, GUSB, C1GALT1, GNE, UXS1, PGM2, B4GALT7, MAN1B1, MAN1A1, PIGV, SMUG1, CHST15, B3GALNT2, GMPPB, LYSMD1, ALG12, COLGALT1, LARGE2, HSPA5, CHST6, LYSMD2, B4GALT2, B4GALNT4, ALG11, HYAL3, SMN1, GALNT10, ADPGK, POMK, PGM2L1, MDGA2, LGALSL, LGALS3BP, MANEAL, POMGNT2, NDST2, MAN2B2, B4GALT4, M6PR, HEXD, LGALS3, PIGW, CHST2, ST6GALNAC6, MGAT5, B3GNT4, MAN1C1, GALNT11, EXT1, ALG8
Column: 12014_2017_9155_MOESM3_ESM.xlsx-glycan-related-Unnamed_10
Caption: the “Methods” section and visualized the data using hierarchical clustering (as shown in Fig. **3**)  Additional file 3. Significantly changed glycan-related genes in gene expression array

Genes (48): GXYLT1, DPM3, EDEM1, MGAT5, SLC2A6, GLA, NAGA, SLC2A11, LGALS3BP, AGL, B4GALT2, SMUG1, POMGNT2, LARGE1, COLGALT1, B3GNT5, B4GALNT1, GALNT14, FUT8, GFOD1, HSPG2, GALNT12, PGM2L1, B3GNT4, LGALS8, MAN2B2, SLC37A1, B3GALT4, CHST15, SLC37A4, GLT8D1, GALNT10, GLB1L2, PGM1, LGALS1, ST3GAL6, B3GALNT1, B4GAT1, PIGZ, GNPTAB, UGT3A2, HAPLN1, CHST2, B4GALNT4, CHST6, ALG12, MAN1A1, POFUT4
Column: 12014_2017_9155_MOESM3_ESM.xlsx-up-fiftieth-Unnamed_10
Caption: the “Methods” section and visualized the data using hierarchical clustering (as shown in Fig. **3**)  Additional file 3. Significantly changed glycan-related genes in gene expression array

Genes (45): B3GALNT2, SLC2A14, SMN1, MRC2, MAN2C1, LGALSL, MANBAL, HAPLN3, GNPDA1, GMEB1, EXT1, MGAT3, OSGEP, CHST7, POMK, ALG9, MAN1C1, SPOCK2, LARGE2, TGDS, MDGA2, LYSMD1, GANAB, UGGT2, PIGL, GNE, PIGC, HAPLN2, MAN1B1, ST6GALNAC6, LGALS3, ALG11, GNPNAT1, HSPA5, AGA, FUT1, ALG8, UAP1L1, SLC2A3, PIGB, PIGS, C1GALT1, ALG13, IDNK, GLT8D2
Column: 12014_2017_9155_MOESM3_ESM.xlsx-down-fiftieth-Unnamed_10
Caption: the “Methods” section and visualized the data using hierarchical clustering (as shown in Fig. **3**)  Additional file 3. Significantly changed glycan-related genes in gene expression array

Paper: PMC5442857
